Paper: PMC9297641 (part 69 of 92)
Source: Rummagene, which extracts columns of genes from supplementary tables. Genes are given as human symbols even where the study used another organism, and not in the table's order.

Column: 12920_2022_1306_MOESM3_ESM.xlsx-GO_gene_sets_used_in_the_GSEA-Unnamed_202
Caption: Additional file 3. GO and KEGG gene sets used in the GSEA
Genes (610): HYLS1, ALOXE3, HSPB1, NHERF2, CALR, PAX2, SOCS2, MYO5B, PLA2G6, ALX3, LMOD3, IDH1, MYOG, HIRA, MYO7A, SLC44A4, TYRO3, ABHD6, NSF, BMF, CCL8, ITK, KREMEN2, SERPINH1, SLC6A6, MBTPS1, NEUROD2, SIAH1, FCF1, TERF1, CLCNKB, PTPRS, CD63, HSD17B8, POLA1, PSMD12, CEACAM1, TNFSF18, NODAL, SLC38A4, SPTBN5, RPS27L, MAP1LC3A, PAFAH1B1, ITGA1, CDT1, TBCD, TERT, RAP1A, PTPN1, SQSTM1, RAB23, SH3GLB1, TMEM127, PIK3C2A, RYR2, MCOLN1, YIPF5, ORMDL3, LIMA1, CEP290, UGT2B28, RYR1, LYST, SIPA1L2, SREBF2, TCOF1, RPL26, ATP6V1E1, PEX6, DDC, ST3GAL1, ITGAE, ADARB1, PFKFB2, VANGL1, PYCR1, BYSL, OR4A15, THOC1, SCN5A, EEA1, MNDA, TSPY2, NEUROG1, MBTPS2, TWIST1, FIP1L1, AAAS, MLH1, TRAPPC6B, PHF6, PDGFRB, P4HB, CAV1, RHAG, RPS3, MAP2K2, TLR8, PCOLCE, UBE2B, OTOR, PRMT7, WIPI1, MTA1, RARB, TBXA2R, CDK5RAP3, PTPN12, RNASET2, GTF3C3, DNAJB13, SLC25A37, SMAD6, DDX21, SERINC1, NDUFS8, LAMC1, DDX6, ZMPSTE24, PMM2, SPOP, RELB, GLI3, SPP1, KCNK12, RAB5B, NAGS, MMP14, PIGT, SLC7A6, POLR3B, PARS2, MAPK10, CAV2, SDHA, HMGA2, PSMA6, LRP1, P2RX4, SPRY2, WTAP, TGM2, CCL5, RASA2, DBF4B, MDH2, CDK5RAP2, RECQL5, ISG15, MCPH1, SMC3, MATR3, AHDC1, VAMP2, SFRP2, MAPK8IP3, RCE1, SEMA5B, PTGS2, APBB1IP, ARSD, VPS33A, CAMK2B, SNX3, FZR1, NSD1, RAD51C, CDC42, IKBKG, NDEL1, STAT5A, EEF1A2, MID2, YWHAZ, F8A1, SCD, BMP6, SLC25A31, SERPINF1, NDE1, ITGAV, RPL35A, TM2D1, PITX2, TGFB3, APP, BAP1, UFC1, IKBKE, SAMD9, SHOC2, CCBE1, PREX1, SHH, SEMA7A, SRP54, LATS1, HOOK1, PCK2, GALNT11, PHIP, POU6F1, TRAF3, KRAS, KIF23, KATNAL1, HTR1A, PTRH2, TRAIP, POLR2D, BCR, EIF2B1, PLOD3, GRN, GAL3ST3, SIL1, TWIST2, CCL19, MT1H, TAF1, BCCIP, PLOD1, SIN3A, RSAD2, POLR1D, SNRPN, FAM20A, RFX5, RTN4R, MADD, PDGFA, TMEM38B, RBM28, FAM3A, SLC6A2, DGKD, PSMD4, NDUFV1, BRCA2, AGPAT2, PTPN11, PDZK1, WT1, MYO1E, S100A10, DUSP22, B3GALT1, TRIM21, EPB41L5, RAB4B, HLA-B, IFT52, PRKCG, CLCN4, RBM4B, CASP3, TRIM14, ANTXR1, DCUN1D5, RRM2B, TBCE, NEK1, P2RX7, OR11L1, ATP6V1G1, PICK1, B2M, SMAP1, DNAH17, P2RY1, MAF, SDHD, TGFB1, PRKACG, PRKAR1A, CALM2, TSC1, ATP1B2, KYNU, ARG1, PRF1, KLHL7, GRAP2, DOCK5, STK4, KLRC4, HBM, STX11, SOX4, PLGLB2, MAD2L2, NCOR2, ABCA4, NOTCH1, LRPPRC, LCMT1, ANLN, CNNM2, RPL11, C3, CREB3L1, NTRK1, RPL5, NOTCH2, CHRNA9, MAG, ACTA2, PSME1, PERP, SPI1, MYOD1, CSNK2B, USP2, LTBP1, COL6A2, ATG5, PURA, FCHSD1, PINK1, CA6, VASP, ABCC1, ATP6V1H, CCL21, IL2RG, SULT2B1, XAB2, ATP6V1A, NAP1L2, GOLPH3L, CHD7, RGN, SPG7, EXOSC9, ATP1B3, PAK1, RFWD3, PCCA, SRY, SLC5A6, FBXO11, SOX13, MYOC, KRTAP10-2, SLC4A8, TRRAP, RNF170, CLCN7, PRKDC, SERPINE1, LEPR, TK2, SEMA3G, CLIC2, NDFIP1, MPV17, SMAD4, SUZ12, NUBP1, GK, ELN, ABCC6, SESN2, PCNA, MYO18A, BTG2, TEK, PTGIR, SOCS6, LMAN1, PDE6G, PSMF1, PTPRN, NFE2L2, TGFBR2, SEMA4A, CHST3, SEMA3E, CACHD1, STAT5B, LMO4, RBM15, FBXL12, APOA1, BBS2, CTTNBP2NL, PLEK, SUCLG1, SEC23B, INPPL1, CCNH, HGD, GDNF, PNPLA8, BBS7, ILF2, TRNT1, SLC22A16, TP53, SERPING1, ATM, SLCO2A1, LAMA5, NUP98, UNC93B1, RNF113A, MMP19, PTN, ARHGAP17, PPP2CA, LRP5, NIN, AHR, TCF7L2, KCNA1, SKI, GTF2IRD1, PTGDR, MCCC1, PRKAG2, MRPS2, RPL7A, KNTC1, PRKAA1, CAMK1, EPS8L1, KISS1R, RAB13, MRPS28, USP13, PKHD1, UBA52, PALS1, GPC4, ASAH1, KCNMA1, OR2G3, UBE3B, DPP9, CROT, KLRC2, PRKAR2A, CDKL5, SLAMF8, UBE2D3, TRH, VWA1, SYNJ1, MCM5, NOL3, ACTL6A, RTTN, BID, PPP1R3F, ZFP36, MT1G, PIPOX, DCXR, SMARCD3, ASXL1, RIT1, RELN, APLN, ADAM9, OR52L1, C5AR1, TIAM1, CFL2, PGAM4, POLR2F, ITGA6, FIS1, HMX1, L1CAM, SHANK3, TRIM41, TMEM98, SYT7, NHERF1, GATA4, AXIN2, PRPF31, CD79B, BCHE, TRIP12, ACTL6B, YBX2, RGS5, PIP5K1A, TRPM2, MTA2, TUBG1, P2RX5, SART3, IREB2, WAS, PPP1R2, PLEKHG2, HOMER2, CNOT4, CD81, SLC16A2, TAOK2, RSRC1, SMAD3, SVIL, MYB, PNKP, ADAR, LPIN2, PPP2R1A, ASNS, PVR, SMO, SLC18A2, FBXO7, CTBP1, ZNF580, DHDDS, WDFY3, TRIP11, P2RX3, FN3K, CEP57, PIK3CB, PTPRC, CAMK2G, RAB1A, UBE2O, CD8A, PSMD9, RREB1, MAP2K1, TRPC5, PSMC4, TGFA, IRS1, TRPV4, DAG1, FAM3B, ZYX, SPSB4, KALRN, HLA-DRB1, KCNK9, STAR, STX18, SMOC1, ASAH2, ITSN1, STARD13, CABP2, ADAMTS13, SLC39A9, MAN2A2, TNNT2, STK11, CUL4B, RPS5, HYAL2, CLEC7A, MLLT6, PPM1D, PSMC3, ENY2, KIF15, ACSL4, MYO1C, TRPV2, IDH3A, RDX, HDAC4, QTRT1, UGT2B7, DPM1, LSR, ITPR3, IL1RN, PHGDH, CLIC3, ARHGEF6, AVPR1A, USP27X, TPM1, TUBB6, CYP19A1, SECISBP2, RFNG, TLR1, ARID4A, RPL27, MAPT, ST3GAL2, TRAF6, SPG21, JUND, KRTAP10-9, USH2A, PDE2A, MT1X, KCNN2, PPARA, SLMAP, CBL, CRTAM, RPS28, STAT4, PSMA7, ATP6AP1

Column: 12920_2022_1306_MOESM3_ESM.xlsx-GO_gene_sets_used_in_the_GSEA-Unnamed_203
Caption: Additional file 3. GO and KEGG gene sets used in the GSEA
Genes (607): PPARG, ZNF148, MICAL1, ARHGEF10, AP3B1, PEX16, SHH, RABIF, TCP1, NEDD8, LEPR, PLP1, MTMR3, PEX12, SOD1, MKS1, SPA17, TRIM8, TNNT3, CTNNB1, GAB2, TBX20, RERE, OR5V1, ARHGEF2, ADAM23, PTDSS1, PSMB1, EVL, ATP6V0A2, MYOM2, CHMP5, CDKL3, TMEM70, PIK3CD, MECP2, SPG21, SLC4A11, TRMT1, NDUFB11, PLOD3, SETDB1, CPNE1, HS3ST2, SEL1L, MAP2, SCNN1B, TYMS, TRIM25, RNF113A, USP9X, AKR1C3, SULT1A4, KIF23, OGDH, NTSR1, SLC25A14, EIF2AK3, LGR5, THOC1, RBBP5, NPM1, LATS1, RPL22, CTRC, BAP1, C3, PPARA, KRTAP10-5, KCNMB1, KLHL9, CNTN2, ITLN1, PITX1, MT2A, STX7, UBE2L6, MGAT2, STX16, ITGB5, FAM3A, CHRNA10, SIAH2, LIPT1, SLC6A15, NANS, COL2A1, NIN, MERTK, MYO7A, RAI1, SEH1L, IKBKE, PARD6A, ADAMTS1, CALM3, TAF9, TP53, KIAA0753, HBB, PDGFD, CDH22, CD80, ACTB, MT1H, SEMA7A, DVL3, ASPH, FGFR3, TBX22, PNPT1, ST3GAL4, ITGAL, CXCL6, LIPA, SDCBP, JAM2, PPP2CB, RAB11FIP4, NCAM1, MYO5A, ST14, PIGY, JAK2, RPL8, ATR, CAV1, KIF11, PIGQ, MST1, MXRA7, PTGDS, GPC4, COL23A1, FAT4, NOTCH2, BRSK2, SPIRE1, RET, CDCA7, LCMT1, PRKAR2B, TMEM79, PDXP, CLTC, IL17RC, MADD, TRAF5, DYNLT1, RLBP1, IMPDH1, TLR2, SETDB2, MPL, SLC25A42, SLC6A4, GRK1, KRAS, RNF125, NLN, POLR3B, KRT17, GPR137, OTUB1, ARL8B, MAP2K7, PDGFB, PSMA7, ELL3, CIC, NHERF1, RTTN, ADIPOR2, PDK1, FNBP1L, ACTL6B, SRC, COL6A2, SH2D1A, KCNAB1, S100A4, ERCC4, LRRK1, MC1R, ACHE, VPS33B, MAGEF1, ARPC1B, BBX, ITGAX, HSPB3, ITPR3, BCL6, EDARADD, PKD2L1, SNAP25, COP1, ATP7A, GPR161, LIMS1, LAT, TERF2IP, RARG, TP53BP1, AGPAT2, SSNA1, ST3GAL2, NMNAT1, RPL27, POLB, ZRANB3, PLGLB1, PSMD13, SOX10, KLRD1, BAX, BAD, PICALM, LIN7C, FBLIM1, PTPN2, MEFV, IQSEC2, TERF2, RHOB, SMS, PARK7, CADPS, FAM53C, PAFAH1B1, DPM1, PSMF1, PLA2G10, SMARCC2, RAB8B, PROS1, ZNF81, PPP3CA, PSME2, IDS, SYMPK, NOS1, COL17A1, SLC9A1, PLK1, POLR2H, SPHK1, MAPKAP1, UBA52, NFE2L2, NUCLEOLIN, PSMD5, RAD21, ATF4, EI24, CEP290, PEX11B, EXT1, PRKCA, REST, B2M, CACNB3, PARN, RIPK4, CTNNBIP1, KIF5A, MAK, STT3B, NOLC1, RFX5, LRP1, LAMA2, PCBP4, ASAH1, TRIAP1, SAR1B, RAB3A, SLC26A2, TGFBR1, COPA, TULP3, PAX2, PDK4, UXT, SOX12, PPM1D, ATRX, PAK2, PFKFB3, CCL23, DUSP21, RTN4R, AVPR1A, SEMA4A, MAP2K2, FANCL, PARL, ALPL, ZIC2, PERP, SEMA4G, PDE6H, JMJD1C, ITGB1BP1, NKAP, SHC1, PORCN, TGFB1, SESTD1, EIF2AK2, SPAG1, AMN, TNFSF4, STAT5B, ROCK2, GNE, PTPRN2, PLSCR1, KIF22, RAB6A, USP30, MYADM, PKNOX1, SYCP3, FZD3, WDR4, MAN2A1, RAB11A, IPPK, TSEN54, LMAN2L, AFF2, HGS, UGT2B17, BARX2, CNNM4, FANCF, CHST3, DHTKD1, SLCO2A1, ANAPC5, CUL4B, BIRC3, CD81, MYO1C, IDH2, SPAST, MYSM1, CNTNAP1, DNMT3A, DSP, MSH2, EIF2B1, PDCD1, RNF40, SGPL1, CHMP4B, ITPK1, SMN1, SERINC1, OR2AG2, ERCC1, CUL5, PREX1, PTRH2, ZW10, TJP2, KLF4, SH2B1, NPHP1, ZMYND10, LEF1, YARS2, BMP1, SPRY4, CCL21, CCL8, DHX38, CUL7, RARB, CAV2, CNOT8, P2RX7, STK11, PPP1CA, GMNN, UBE2L3, RBM23, SMOX, PRKACB, PRKAR1A, CLCNKB, RPL35, WDR35, TNFRSF10B, SLC22A4, SLC13A5, YTHDF1, PROK2, NKX3-1, LRBA, PITPNM2, FRMD5, BBS7, UBE2V2, NUDT15, TSC2, CBL, BTG2, TPR, ARX, TSEN2, ATP6V1D, MRPS7, ALG13, LAMB2, MAOB, XYLT2, TBC1D7, RIN2, RAB18, NKD1, POMC, ANK1, RPS6KA3, DMRTA2, ERGIC1, CSNK2B, CYB5A, PUM1, TNNI3, CD68, FLI1, CDC42, TRPV1, PTPRJ, PPIA, CLDN19, SCT, SAA1, DYNC1LI1, BRCA2, KRTAP10-11, PSMD9, PEX6, PPP2CA, LRRFIP1, NFIA, RBM3, PPP1R8, SCYL2, SDHD, TUBB6, SMARCE1, ITGAM, TESK1, P2RX4, JUP, CALR, TNFSF15, RIPK1, OR2L8, MYH10, CNGB1, CLN3, DDI2, MAPK1, CTR9, FBXW7, PLOD1, PSMA6, OFD1, GLB1, POLG, MAL, PKHD1, SART1, FBN1, METTL3, PTPRZ1, ADAMTS13, HTR1D, ECE1, TBC1D24, CD38, CCL19, RPL11, PHLDB2, ANAPC1, KCNN3, SERPINB2, MT1X, DIP2B, CEACAM1, PPP1R3F, SLC6A9, FXR2, NMD3, OTUD6B, KSR1, KLRC4, KIF1B, NBN, ATN1, PER2, PTPRG, SOCS5, PAK6, VWA1, HAVCR2, MAPK8IP1, MYOT, MIDN, POGZ, EDA, DDX59, RAB2B, RNASEH2A, DNAJC6, FKBP7, OXA1L, ARHGEF1, CAMK1, C1R, RB1, BDKRB2, VPS52, VDR, UBB, TOMM40L, GPAM, RPS6, MAG, SASS6, CD19, NEK1, SLC7A5, FANCE, LAX1, NOS3, MYOG, NGFR, PPP1R12A, IL1B, PSMC5, YBX1, ERAL1, TLE1, SLC4A8, SRP54, POU4F1, PARS2, PXN, CAMK4, SLC25A24, UFM1, BBS1, HDAC4, DOCK8, DDX6, TBX3, HMBS, SLC13A2, CD200, ALDOB, POLR2F, COASY, RUVBL1, BCOR, SCNM1, ACSL5, PLA2G7, WAS, ACP6, LONP2, SEC23B, ACVR1B, MMP1, UBE2N, ANGEL2, FANCC, HYCC1, POLE, STXBP1, TBPL1, PVR, DERA, ELL, PSMC4, MKKS, GUSB, OR10W1, PLA2G3, MBD5, C5AR1, LPIN2, USP8, SURF2, RPL6, SLC12A2, ABCB1, KIT, IRF5, HGD, COX8A, RNF10, MEGF10

Column: 12920_2022_1306_MOESM3_ESM.xlsx-GO_gene_sets_used_in_the_GSEA-Unnamed_204
Caption: Additional file 3. GO and KEGG gene sets used in the GSEA
Genes (603): FANCG, ITPKA, PAIP2, SLC7A7, TIA1, CEP152, PIGG, PDK3, CEACAM1, EZH2, SLC38A1, MEF2C, FH, PICALM, TFAP4, P4HB, MAD2L1BP, DHX33, NXN, MYD88, PITPNM2, RBM4, VPS35, RAB9A, FEZ1, MAP3K1, USP18, PTCD2, SRC, IFNG, PPM1D, WNK3, THRAP3, ZNF639, KCNN4, NUMA1, TAP2, DYNLT3, CRX, FOXP1, FOXE3, ACTN2, NOG, PTPN2, CCND1, ANAPC7, LIPT1, LIN7C, THBS1, PTPRM, CCL19, CLSTN3, PUS3, ARID2, TCF7L2, ANGEL2, TMSB10, GMIP, ECEL1, SNTB2, PDE6D, RTEL1, CDC6, NDN, TLR4, WAC, CPLX4, POLR2G, TGFBR3, P2RY1, PLA2G10, PTPRS, WDR46, ATP6V1H, KIF14, SIX5, PRDM9, UBE2M, PSMD7, CHRNG, RPS7, SLC7A10, FANCA, SOD1, PCNA, SUZ12, NPAT, TBX15, PLA2G6, BDNF, MRPS2, PIK3R1, TGFBR2, RAF1, IQGAP1, CAV3, MYBPC3, NDUFB3, CALR, SEMA3E, WAS, ATXN2, TBL1XR1, LRRFIP1, SON, TASP1, GABRD, YBX1, IL10, EEF1A2, CAPN2, NHERF1, RNASEL, SCT, XPA, TNF, CHPT1, MYO7B, CUL3, KCNK4, OPTN, HTR1E, HBD, CXCR4, UBC, ITGB1, PEX5L, CD36, FURIN, WDFY3, PRKCD, SUMF1, CTDSP1, NF1, SCD5, APOC2, DRC2, PLEKHA4, BCL10, LAX1, KRTAP10-8, GHRL, MTAP, WDR77, NDST1, MRPL2, PTAFR, GDPD2, FXYD1, ARHGAP21, HCFC1, ACTL6B, AXL, KRTAP10-2, RPL15, FUNDC2, RNF168, POLD1, HES2, CDKN1B, VPS25, PLP1, RHOA, P2RY12, CXCL16, NOS3, ARMC9, CYFIP2, ADAR, NGLY1, SOS1, PEX19, TGFBR1, PSMB1, UBB, RBX1, DPM2, KIF13A, CCL25, BMP2, ANAPC1, CD177, SDHD, INPP5E, PRR7, PLAC8, SLC22A13, IL1RAP, NR1H2, DACT1, MT1X, UBE4A, PEX5, EPS8L3, EDN1, NEU1, SCN9A, CCR6, PPARD, CD4, COL5A1, SCN3A, TIPE2, PFKP, MED12, MTM1, DYNLL1, OR2B2, TCF4, CASP3, JARID2, CLCN7, NEK9, CDCA7, SESTD1, ADIPOQ, ENPP1, PEX26, OR6N2, SLC7A1, MPL, SUPT6H, NCF1, IFT88, USP15, BMF, SEC14L1, HDAC4, RAB5B, MAPK3, PBXIP1, DAG1, MST1, IMPDH2, LRRC8D, FRG1, TRMT1, RPS19, ERCC2, PTCH2, TBC1D5, SPN, ATP1B2, LRTM2, RELA, ADPGK, IKBKG, BUB3, BPHL, P2RX5, AHNAK, TIAM1, ACO2, CAMK2D, CAPG, PEAR1, GLRX5, DRD4, PEX10, VEGFA, POLR2K, TLK2, PTPN6, PIGC, TWIST1, COASY, SEMA3F, IL6, HCN1, PDSS1, MCTP2, PNKP, ITGAV, PPP3CB, SOCS3, FAM20C, REST, ADARB1, TRMT5, SAA1, CDYL, DNAJB12, PDGFRB, TRPV2, MYO5A, FREM2, CCL21, NEUROG1, VPS33A, SCN1B, FANCF, SLC24A1, NLGN3, DHTKD1, MSH2, SLC30A10, MAP1A, NEDD4, NFKB1, RCN3, TMEM107, ANKRD11, PINK1, SRGAP1, PAK3, CD19, CUBN, FGF3, PJA1, PEX14, ATP6V1A, PFKFB4, BAD, AXIN2, SLC25A1, PRNP, C1S, BCL3, FOXH1, PPP2R1A, OR2AK2, STAT5B, USH1G, PRKCA, TERT, CALM2, DDOST, SETDB1, ZDHHC7, USP14, IMPACT, CRYL1, PPP2R5D, EIF2B5, DYRK1A, CPVL, ISLR2, CEP192, TNFRSF1A, COL17A1, CSF2RA, KLHL12, MCOLN3, SMARCE1, GDNF, JAK2, UBE3B, CHST3, UBE2L3, SPATA6, MAPK8IP3, GATAD2B, CTDP1, PCM1, MRPS28, CD86, NACA, WDR41, BBS4, PUM1, RBM15, MIDN, LRP3, FOXP3, ERCC6, POMGNT1, MARCO, TIFAB, ERGIC1, RPL9, TNFSF15, DZIP1L, CLDN19, TNPO3, MBTPS2, DET1, TUBGCP6, PIK3CA, RSPRY1, TRPV6, SFPQ, PLA2G2A, ATOX1, MGMT, ITGAM, ADAM17, DMPK, LPGAT1, PRKAR1A, ERAL1, SEC23B, RPS14, FSCN1, CD59, NOTCH1, STAT6, DOCK8, PLOD3, PPP1R1B, MAP2K3, TRIAP1, FKRP, TRAF6, CD40LG, PIM1, VPS4B, MSC, IFITM1, GALT, GFM1, UBE2V1, DEPDC7, CHST6, PORCN, CD79A, LAMA3, LMBR1L, STAG2, PTX3, SDCBP, MBD5, HDAC9, PPP3CA, KIF5B, BECN1, PSMC6, TFDP3, RAC1, PRDX1, CLTCL1, RHOF, CHD8, ARV1, TPM1, MECP2, SHOX2, PAM, MTHFR, IL2RA, FANCL, NCOA5, CD74, PKHD1, ANXA8, ATP6V1D, WNK1, SLC37A4, BNIP3, MT2A, NEK1, CAPZB, GPRASP3, TRPV1, ANTXR2, CEP57, BCAS1, ADNP, PTGS1, THOC1, PDK2, LBP, TP53, ARL2, HIP1R, SRI, PSMC5, WNT7A, ENTPD7, ATP6AP1, PROKR2, LDLRAP1, UBQLN4, GBF1, CCR2, HK1, PPP1R3E, NCK1, SLC16A6, SLC6A6, FBXO31, HYAL2, REEP6, USP27X, POLA1, ELOVL1, ADRA2B, BRSK2, PDGFRA, ZIC2, SLC6A1, RAVER2, ASCC1, ANKFY1, DNAJB6, BAZ1B, PDGFA, PCYT1A, CRB1, PODXL, DEFB103A, FBN2, HES5, STAT4, C4A, HIF3A, MT1G, SLC2A1, ARHGAP22, SIRT7, SAMSN1, RPL7, MME, SEC24C, ARID1B, CA4, SLC6A11, TGFB1, PPP1CB, SMAD6, NDP, CAST, TCOF1, MCF2, RAB13, CHSY1, LIMA1, TLE2, TGFB3, FLNA, NNAT, CHD7, CAMK2B, LIPE, BUB1, SLA2, SMARCA4, GTSE1, MKS1, PLS1, SPHK1, UCHL1, RPS24, ZNHIT3, CXCL12, VPS28, MCL1, LATS1, SECISBP2, CFL2, SMPD1, CD2, RPL27, DOCK7, SMARCC2, BAIAP3, CAT, ERCC4, DDX54, MCPH1, PTGER4, NPHP4, RNF113A, THOC2, NCOA1, TOPORS, WASL, CDKL3, FGF18, INTS1, PPP2CA, NDUFS2, CNFN, KRAS, RSPO2, TANC1, HRAS, MTFMT, NLGN2, CACNG8, MTF1, VDR, PHF6, RPL23, GRAMD1C, SOX10, SYVN1, RPL35A, SAXO6, ACTG1, GRIA2, PSAT1, FTSJ1, ALG2, CARD9, RNF10, RFX3, ECE2, PAK1, DDX59, CDKN2C, ATF3, MASP1, CYP26B1

Column: 12920_2022_1306_MOESM3_ESM.xlsx-GO_gene_sets_used_in_the_GSEA-Unnamed_205
Caption: Additional file 3. GO and KEGG gene sets used in the GSEA
Genes (585): PDGFB, DDX3X, AMN, KALRN, CHN1, SLC16A5, RIPK2, VPS13B, PIK3CG, ZDHHC2, APOL4, LGALS3, NEB, MCOLN3, HOOK3, L2HGDH, ERLIN2, SLC7A7, CASP3, DYRK1A, TRPV4, HELB, KRTAP12-4, SV2A, LEF1, CA9, ATM, ANKRD27, TTC12, BCL2L12, LAMA2, SETD1A, RPL10A, MST1, SMU1, THBS3, MMP1, CAPZA1, SFRP1, RPS19, NONO, SPAST, CD81, KLHL25, NRP1, MYOZ1, MARCO, PTGER3, ALDOB, RPL7A, TRIB3, TSC1, TTC3, PTBP1, VPS18, SLC8A1, TNKS, ARG1, PARD6A, SNX17, DYNLL1, TREX1, COL9A1, PIK3CA, ERRFI1, ATP8A2, CEACAM1, VAMP2, AUP1, SNX3, MYH3, VPS35, ROCK1, TRPV1, IARS2, GPRC5C, TNF, IL23A, CNOT2, TNFRSF4, INTS1, DUSP6, MYCN, TRIM32, HOXD13, SPG21, SMARCA2, NCOR1, SMO, CDC25B, HYAL2, SHH, CD68, TAS1R3, LPXN, TNFRSF1A, TPM2, BMP1, MAP2K5, BCL2, PRKDC, CRLF1, RBX1, CTNNBIP1, PGK1, POLR2H, SRF, KRT17, ADIPOQ, DMPK, BBS1, RPL10, TMEM63B, MYB, CHMP5, ERCC5, ESPNL, WNT10B, CRB2, DTL, PPP1CC, RIPK1, CXCL12, CACNA1H, RNF40, TFDP1, THBS1, SLC25A11, TPR, CRTAP, PTGS2, ROCK2, LMOD3, PLOD3, SDK2, THADA, UBE2D1, TSPO, PENK, NEK11, TBCD, EPM2AIP1, RPL5, FSCN1, PEX26, PRKCD, WNT11, RFC2, SPP1, CAMK2N1, FOXP1, MYH6, CD4, NFE2L2, LGMN, TGFBR3, SORL1, CCL19, RHOG, RCN3, SHOC2, FANCB, LBR, UVRAG, TNNI3K, BCR, RAB23, TTC7A, KBTBD8, ATP1B3, SCYL1, OXA1L, CHD7, BMP5, ALOXE3, CAV1, RAB3A, SMCHD1, EPAS1, CDC20, EFHD2, DACT1, LRRK2, RAI1, PCSK4, MECR, DSP, ADAMTS10, RTN4, PPP3CC, FGFR3, RSPRY1, FBXO44, RGN, MPL, TBCE, SLC25A1, RUNX1, WTAP, TMOD1, CASK, CD28, CACNG6, MAB21L2, MEF2C, MCPH1, TRADD, LYZ, UBE3A, MAD2L2, EIF4G1, CTNNB1, ATP6V1H, TLE3, ELOVL4, TSPAN7, REST, SNIP1, MUC1, CASP2, MRPL37, USP8, ATP1A1, PFKL, PFN1, GSC, VILL, RPL35, ARID5B, SLC6A7, LDB3, WDR35, LMBR1, CNOT6, MSC, TGFBR2, MTNR1B, GTSE1, IFT80, RPL26L1, VAMP8, SFRP2, LIPT1, ABCE1, PTPN6, EXOC4, HNMT, PQBP1, RNF113A, PSMB2, LBX2, GK, ROM1, SDHB, MINPP1, LCK, RAB8A, UBAP1, PTN, LRP5, BIRC6, SEC61A2, MRPL4, CCNE2, CHST3, NIPBL, PKNOX2, TPI1, SDCBP, MAD2L1BP, IKBKG, PPP2R3C, PABPN1, RPS2, RPS9, KRT1, MT2A, IL21, PHF21A, SH3GLB1, BTRC, CBL, GDF9, KRTAP10-5, PPP2R5B, LACRT, KHK, AHR, MDH2, SEMA3E, UFM1, KIAA0319L, ITGAL, NUP107, BDKRB2, BTK, SYTL4, HPRT1, GOLPH3, KCNAB3, SDHA, PTPRR, SPTBN5, POLR3B, MTMR2, MATR3, STAR, FOXQ1, MUC2, RNF43, COX4I2, WDR1, STX16, CYBA, TP53, ARHGEF2, EP300, ARF1, LIN7A, SUZ12, BMP6, IQSEC2, TAF2, ST3GAL5, MAF, IQCB1, XPA, PRPS1, RFX5, NKX3-1, TRIOBP, USP13, FTO, TMEM38A, RPS20, NKX2-6, SLC30A10, ECM1, FHL1, ALG14, EXO1, MRPS28, FAS, BLK, PRM3, RTTN, AIFM1, MEN1, RNF25, ATP6V1E1, RPS6KA3, OR2L3, COX8A, SCYL3, THOP1, MAD1L1, MSH2, PPP1R10, PDE4B, ITGB2, ENPP2, LY6G6D, EPB41L1, STIL, VEGFA, IL27RA, EPS8L1, ECEL1, RLBP1, NUDT1, PPP1R3E, NT5E, DUSP11, ANLN, CASP9, CEP290, RAC1, TSEN34, SCT, TP53INP1, DYNC2H1, SPTA1, MGAT1, RASIP1, ARMCX3, PSAP, MCM8, IFNG, EXTL3, PRNP, NME1, MDK, ASXL2, PKP4, PPARG, NADK, PSMD12, VIL1, ARHGAP23, PICALM, DARS2, USP14, TMCO1, PRDX6, LZTR1, PDXP, OR13A1, NR1H4, TCIRG1, ADAM21, NKD1, ST3GAL4, G0S2, NOTCH1, KLF13, CD79B, HMGA2, PLEKHA4, MYD88, CDK6, LRP6, KPTN, BBS2, PRDX2, HTR2A, GPAM, NR1D2, YWHAH, CEP135, OTUD4, CD247, RAB27A, HOMER2, CACNA2D2, SLC9A1, SLIT2, INVS, MAP1B, SPOP, CXCL11, RIT1, TBXA2R, TBX20, ERCC6, DNAH17, GTPBP10, CUL4B, DCHS1, FBN2, P2RX7, NOTCH2, DNMT1, FBXO11, KIF5C, YWHAB, POLR2L, HES3, DNAH5, CRX, CDC6, DYNLT1, VEZT, SON, RELA, UBE2V2, PDGFRB, SOS2, AURKB, SBDS, AURKA, PAFAH2, CASP10, CHSY1, TBC1D14, BTNL2, ITGAV, ASAH1, TCF4, UBC, TRPT1, SPMAP2, LDHA, BMP7, LRP1, AHI1, FZD3, ST3GAL3, OPA1, TRIM68, NIPA1, CALM3, SMC3, CAMK2G, SLAMF8, DNAJA3, NUBP1, ZNF622, PTX3, TMEM108, NRAS, PRKAG2, PAG1, RERE, DERL2, TAT, PCBP4, MEF2D, RAC3, PPCS, ACVR1, ATP6V0A2, PRKACA, PINK1, PRKAA1, AK3, TRIM2, CYFIP2, GNPAT, POLD2, FGF18, RAB11A, PCK2, TLR2, ANKRD13C, ELMO2, PLA2G6, TRIM8, MCTP2, BMP2, SLC13A5, SEC23B, OPRM1, SLC7A6, UGP2, BAG3, HDAC3, PTEN, ZIC2, BNIP1, GJB1, SMAD4, SNCA, MAPK8IP3, MYADM, KCNA1, ALDH18A1, MTDH, HBE1, BAD, MIA3, PEX5, TMEM43, RING1, TANC1, YAP1, SYT7, SATB2, UBE2I, TUBB, INS, GJA5, LDLRAP1, SLC12A2, MYO1G, PPP3CB, NXN, OR2G3, PLXND1, CALR, TPRKB, TRPV2, PECAM1, FGFRL1, PSMD8, MYOD1, PHB1, EOMES, RAB4B, CD79A, DUSP22, PLA2G10, BAZ1B, ACTL6B, BBS7, ELOVL7

Column: 12920_2022_1306_MOESM3_ESM.xlsx-GO_gene_sets_used_in_the_GSEA-Unnamed_206
Caption: Additional file 3. GO and KEGG gene sets used in the GSEA
Genes (580): SYT3, BCL2L12, SEC14L1, TNFAIP3, COPA, RPS17, SDHA, DCHS1, PRKCI, AVP, GLDC, LAS1L, GNB4, SOX13, ERGIC1, RHBDD1, OR5V1, RAB11A, TYROBP, COPS2, TERT, ARHGAP9, PKP1, FASTKD3, PSPC1, KIF14, SF3B1, C1R, CDC20, PKN1, JMJD1C, FZD7, RLF, CAPZA2, TIAM1, COQ6, CHRNA9, MTHFD1, MYB, ACTN2, ANAPC11, GRN, RPL31, ERCC8, OR2H2, CCRL2, TRIO, PLAGL1, GEMIN7, LALBA, PCCA, TOP1, KRAS, ELN, PTPN11, GPR68, SLC9A7, RPS6KA3, SLC25A36, PFKM, OR2T33, KIF2B, ST3GAL3, YTHDF2, NCK1, GTF2IRD1, POU3F4, EPS8L3, ITGAX, CCKAR, TRIM32, CHMP1B, PDGFA, PORCN, PROKR2, GNRH1, NEDD4, TRAPPC1, NOC4L, VANGL2, MEIS2, ISYNA1, CAMK2D, DNAJC6, MAPK3, DGAT1, RFX5, ATP1A3, SPTAN1, WFS1, RFX2, TST, ACAD11, FBN1, RAC2, DRG1, CEP290, RPL11, CASP8, NEUROG1, RPS6KA5, STAT1, ADK, MRPS16, SKI, NDP, MTA2, NFKBIZ, LRRK2, PDGFB, CHD8, ETFA, BMX, PGAP1, CRLF1, CD47, MAK, MAGEF1, ARMC5, LIME1, TGM1, LRP5, JRK, RIT1, LMNA, NPR2, RPL27, TREM2, SHOX2, DPF2, MRPL51, IRF2BP2, MAP3K5, MKLN1, KRTAP9-4, TRMT1, APC, ARG2, MTR, CDH1, HAO2, ERCC3, PPA2, MAP3K14, IDUA, UCN, POMGNT1, SON, RFXAP, TRIM21, UMPS, H6PD, TBL1XR1, RAF1, HYCC1, CDK10, VIM, CD3G, FXYD2, PSMD9, PSMD1, CLTCL1, TAF2, LCAT, OTX1, SLPI, ELOVL6, MED12, CFC1, SH3PXD2B, FBXW4, CCL21, BCHE, SPRY4, FGFRL1, TSC1, MRPS7, KLHL7, SLC6A8, SLC39A4, RASSF2, ESPL1, ITGAM, SLC14A2, ALS2, PRLR, ASCL1, NFKB2, LMNB1, MRPL12, PSEN1, TNFRSF1B, RHEB, HTR2C, TRPM4, TRPV4, MUS81, CCR6, PXN, PARS2, ADAM9, FAT4, TLE6, DHX38, PTGER4, STX16, PIWIL1, IGF1, ZFP36, KRIT1, P2RX3, SCTR, SYTL4, MDM2, PUM1, GDF3, TCF12, NOTCH1, HLA-DPB1, KPNA1, TINF2, MYC, MECP2, INSR, RAB3B, C5, FARS2, CCM2, ATP6V1A, FURIN, HBG1, PGM3, LDLRAP1, PCM1, FGF18, NUP155, INTS1, GHRL, MAN2B1, ATM, PYGB, DLX4, FANCG, MPO, TAOK1, RNF170, CENPF, LAMA5, SORD, ST8SIA1, TLR3, TRRAP, CXCL12, PKD1L1, MRPL37, PGK1, CALD1, FANCC, ERCC2, NMT1, CDK5R1, PSMB3, JUP, LDHA, LRIG2, RGS2, GMNN, SNCA, RP2, GPAM, HM13, NEUROD2, TERF2IP, NCF1, ARID2, COX7B, PSAP, SLC10A7, PARP16, CAST, UBE3A, PSMD6, EZH2, CSNK2B, RECK, SPARC, UBA52, BTNL2, TLE4, MGAT2, VDAC1, IMP4, PNPLA2, DPAGT1, CAMK1D, PDGFRB, RAD21, ZNF276, NEU1, JAK1, SLC7A7, COLQ, NDUFA13, PTGES2, MIDN, SLC16A4, ITGB1, ENPP3, MAD1L1, TRIP10, SLC19A1, B4GALT5, NT5M, ARHGAP18, BAZ1B, LAPTM4A, SLC39A13, KCNK9, F11R, PEX1, GDAP2, USP1, ATP6AP2, POU2AF1, SIPA1L2, DES, MYSM1, SPTA1, KIF23, RELA, WNT1, HESX1, MYH7, ACTG1, SLC5A3, RAB18, EEF1A2, SEMG1, LATS1, PSMC6, PIAS1, CALCR, RPL8, SOX4, IARS2, IL23A, TUBA1A, CDC42, SMOC1, CORO1B, MTMR2, MKS1, CCL2, BRIP1, MAPKAPK2, PCSK4, PFN4, RIPK1, HCFC1, USP8, RPL35A, AKNA, BGLAP, SLC9A3, ALOXE3, PDP2, UBE2J1, LCMT2, NCK2, GDNF, UBE2D3, SFRP2, SEMA4G, RPS28, MUC4, AMACR, CBL, KIF11, LAG3, ENPP1, MGMT, MYH6, SEMA4C, NLGN4X, PKD2, NDST1, SVIL, DTL, CREB3L1, SMURF1, SLC29A3, IFT140, POLE, NCALD, PHGDH, DMPK, DNAJC13, ZNF341, MMP1, CDKL1, LZTS2, HOOK1, ACO2, PPP1R9A, CLK4, MAP2K6, SRC, CCL28, PREPL, CD81, PLOD3, RTP4, CD19, MGST1, WDR48, SMARCB1, PPP2R5C, ARF4, CIB1, ATP6V0A2, UVRAG, AP4M1, GAL3ST3, ALAS2, CAV1, LZTFL1, TNFRSF25, NGFR, LMAN1, RAB23, TPRKB, SAR1B, CTBP1, SIRT6, CYBA, SRCAP, SMN2, ATP1B1, LRRC32, POLR2I, NOTCH4, RAB14, USP47, SYNJ1, TRAK2, DGCR6, PIGT, ATP6V1B1, DOC2B, LSS, NRP1, KRT16, SLC1A4, TMSB4X, NKX2-6, ATXN2, LAMA3, VPS13D, RGN, SLC12A4, NTHL1, USP6, ALDH1A2, PEX16, ITGB3, ADAM15, SMAD3, PFN2, TBC1D4, VAMP8, CEP57, MAP2, ARID1B, LIMS2, PRKACB, WRN, CD80, VIL1, RPS10, SLC2A1, LGALS9, RASIP1, ACTL6B, ATR, BUB1, MYO1G, RREB1, DHX16, TRPV2, BMP6, ASH1L, SIX4, PPP3R1, BNIP3, SH2B1, NAB2, OGT, WT1, KRTAP10-8, PHB1, RNF14, RAD23B, PIK3CA, HS6ST1, IER3IP1, STX8, PIK3R1, SUMO1, CNOT1, RNF113A, PRKDC, GPR55, WDR35, CACNA2D2, STUB1, PUS3, PPP1R9B, TRPV6, RAB27B, OXCT1, ZMPSTE24, COP1, POLR2A, SREBF1, DACT1, OR52B6, HADHA, MTM1, TCF7L2, TFDP2, TWSG1, NIPBL, FZR1, TPM3, ADAR, MYH3, RPS6, DEPDC1B, WWOX, IRAK4, AHI1, OR1A1, RPL15, MAP1B, LYST, PPP2CA, CCDC40, SLC4A1, NNAT, YWHAE, SMCHD1, BRSK1, NME2, GCM2, UNC13A, BBS1, SERPINE1, SSNA1, CD74, SRP54, TCIRG1, CUL3, HMGA2, RPS19, SLC13A2, EEF1E1, PRMT7, UBE2N, MECR, SLFN11, CD33, IL21, MSH3, SBF1, BRSK2, SIRPG, GOLPH3, PEX12, MAPK8IP1, TRIM37

Column: 12920_2022_1306_MOESM3_ESM.xlsx-GO_gene_sets_used_in_the_GSEA-Unnamed_207
Caption: Additional file 3. GO and KEGG gene sets used in the GSEA
Genes (583): RAD54B, CKAP5, CACNA1H, WDR81, P2RX7, MFN2, GSTO1, STX8, ABCC9, BCL3, HLA-DPB1, TCL1A, BCL9, CYBRD1, THBS1, TARBP2, GNB5, AKAP12, SLC33A1, SNX16, IKBKB, LAS1L, KNTC1, ETFA, XKR8, MYB, RGS11, LDHA, ODC1, OAS2, CD247, AKTIP, TMEM59, PAK2, MYD88, CACNB3, EXT2, SERPINB2, C9orf72, PPP2R1A, MTA3, PIGR, TNFRSF14, RGN, BBS7, DTL, RSPRY1, WDR19, PORCN, ENPP2, MMP2, C1QA, CAD, LRPAP1, TTK, BNC2, XPA, PHF6, CTRC, TSPAN7, FANCB, SQSTM1, CACNA2D4, CDC27, DHX30, RPS6KA3, BMP2, CLEC7A, STX11, YWHAG, NR1D1, CD59, ANXA8, ITPKA, FOXH1, YPEL3, PRKCQ, TGFBR1, MGAT2, ERLIN2, MEIS1, RHOA, SLC10A2, RAB22A, UCN, MRPL51, HDAC4, RPL26, LHX1, SLC16A3, DBT, BMP5, RARA, SPRY4, SOX10, ATP2A1, ITGB8, PIK3C2A, P2RX4, GIMAP5, CDC25C, DIABLO, FANCL, PIK3CA, TMC6, TRIM8, MYL1, NOS1, CDK5RAP3, ACTL6B, DYNLL1, CD83, KRTAP4-3, PDGFRB, IPO13, CTDSPL2, CCL3, MRPS16, CPT2, PURA, PSRC1, RAD21, BBS2, NFATC1, COX7B, RPL23, MAPK1, CAPZB, PDE3A, THADA, KLHL9, VRK3, RALGPS2, CAMK2N1, ATF4, MUC5AC, USP14, DENND1A, RPL31, PROS1, RLN1, ARID2, ARID1A, VPS29, PITX1, SETDB1, SNAP23, CDK6, NIPBL, FANK1, CDC73, CCM2, KLF4, CCL5, SLC29A3, AKNA, INSR, SOX12, LAMA3, MAP1B, DCXR, RNF7, G6PC3, ANK1, NODAL, NEK2, MGAT5, SH3PXD2B, POLD4, OR1G1, SMOC1, CRLF3, SYNJ2BP, SULF2, UNG, IQSEC3, LZTR1, MAP2K7, PDXP, POLE2, G6PC2, RPS7, ZNF703, ARL6IP6, VAV1, OGT, CD3E, SPTAN1, SOX4, ITGB1BP1, SNX1, SLC2A4, GTF2IRD1, USP10, TMEM67, BNIP3, VIM, TRAIP, TRRAP, ATG5, PHF21A, HEXB, BAK1, CAT, CDK5RAP1, VPS28, PEX12, NUP93, SBDS, BRSK1, REV3L, SGTA, LIN7A, RAD51C, CHRNA3, USP15, BBS4, PTPN5, PREX1, BTC, ATP1A1, PRKAG1, CACNA1A, SFRP1, SPTB, NEFH, BMPR1A, NR1H4, CNKSR2, WNT16, IL27RA, NAGLU, PSMB4, CEACAM1, SMAD7, LAMB2, PDIA4, PTPN2, TBX18, VCP, RB1CC1, BTBD7, TPM4, MAP2K2, ZBED2, RND2, UGP2, STAT5B, SLC30A10, CARD11, OTOG, SNAP29, PDGFB, GPAM, FRMD4A, CCDC40, LDB1, PLOD3, SLCO2A1, FSCN1, NFKB2, MYSM1, FCHSD2, PICK1, MYH9, RHBDF2, CHD7, MVD, TRIP10, NLGN2, MTMR2, TPM1, SH3PXD2A, NOG, FZD6, INSIG2, RIPK1, TNFRSF1B, ATP6V1E1, POMP, GALNT3, HHIP, PTPN9, RDX, BBS1, IQSEC2, NT5C2, AMT, CEP290, BRCA2, NIN, WDFY3, REEP6, CASQ1, BCR, MRPS28, DSP, TMEM70, TNFRSF13B, SET, TNFSF18, CDC6, LEP, FAT4, PKD2, APTX, CYP4F3, EED, EBP, TP53, PTPN13, METTL5, KDR, TPT1, RASAL1, IGSF8, ATP12A, GEMIN6, NEDD4, KRT16, ZC3HC1, NUP43, CCL2, PHEX, NDUFS3, PSMD10, ADSL, CD44, PTEN, RELA, ATP10A, PRTN3, OR52N1, TNR, RELB, DPAGT1, RGS18, WT1, PSMD13, NPHP1, CFL2, HADHA, OVOL2, POU2F2, CHRM3, RPL9, GDF9, ATP7B, CYP2W1, ARV1, HSPB1, PFKP, PTPRA, TIMM8A, MYO9A, WNT3, ESPL1, MAFB, ADAR, GALNT2, OTX2, ATP1B3, DYSF, CRLF1, WAS, CYP11B2, TLR4, ERCC3, NMB, RAB4A, GK, IFT57, RAB5C, OR2B2, LPIN1, CCNA2, BCL6, IL1RN, ATP6V1B1, AP3B1, DST, LGALS9, GM2A, NXN, LZTFL1, GPHRA, BCOR, CYFIP2, COPS7B, SMAD4, SLC6A9, PYGL, RNF113A, KCNJ5, SMC3, MERTK, CIC, SALL2, FZD5, HESX1, MGST2, SREBF2, ARID1B, NFKB1, KRTAP12-4, RSAD2, SLC25A1, PTPRC, MMP14, DDI2, CWF19L1, WFS1, NAGA, RPL27, NRP1, PLEKHM1, PACS1, ITGB1, ADIPOQ, CORO1B, DNAJC10, NTRK1, HTR6, CNOT8, DOCK6, GLB1, PLA2G12B, PELI1, RTP4, DIAPH3, KCNJ13, MAP1LC3A, BRSK2, TLR2, BDNF, HSD17B8, VPS72, POLR2J, NEB, ADAMTS10, ALDH2, PSMA1, CHD4, DMPK, NRIP1, CBL, PARVG, ARF6, SLC12A2, CUL4B, MRPS18C, IGLL1, GAL, SYT17, RNF6, RFWD3, PEX6, CTNNB1, JMJD1C, PARP16, RHBDF1, TFDP1, CHRNG, RIN2, ITGAV, PDGFA, EVL, YEATS2, NPM1, S100A9, LMO2, PLAGL1, BMP7, CD86, BECN1, MAP1LC3B, GFM2, C1QBP, SPINT1, SOD1, EGFR, UCP3, MKS1, KCNN3, CRTAM, LAMB3, PHB1, AKAP4, POLR1B, PRX, SOCS6, BMPR2, UBE2T, TMEM25, CCR6, MAGEL2, DPM1, ZNHIT3, PML, UBE2V1, RPL12, SLC22A1, NOL9, C1S, MUSK, NKX2-6, CHST11, SIM1, GNE, EFEMP2, HSD3B7, SAMD9, CD40LG, KIF1B, NDFIP1, CALM1, AIFM1, RALA, IL2RB, USP2, CAV2, PSMD2, BCAT2, POP1, OR2A25, SRC, PINK1, RAB8B, TSC2, FOXP1, PPARG, ACRBP, MTM1, STIL, LAMP1, TTC17, STAT3, HORMAD1, SEMA5A, STT3B, RPS14, MTMR14, MOAP1, AZIN1, IFNG, RPL30, SIN3A, SEMA4A, MRPL30, RAI1, RFC2, MAP4, TUG1, ABCD4, XRCC4, PLAUR, SNRPB, NF1, USP9X, STXBP1, RAE1, ARL3, LRRC8C, ABCC6, THRA, DMD, PKP2, PIGO, BCL2, PSMD6, SH3GL2, F8A3, HBG2, YBX2, UBB, NCK2, ACVR1, PDGFRA, ZIC2, WNT2, ZBTB7B, SLC39A4, ZRANB1
